Paper: PMC11783203
Gene lists read by software from the paper's tables and supplementary files (Rummagene). Names were converted to human gene symbols, whatever the organism studied; row order is not kept.

Column: v1.xml-Table_I-Unnamed_0
Genes (9): BDNF, CLU, GDNF, HGF, IGF1, NGF, PTN, SPP1, VEGFA
